Paper: PMC4362630
Source: Rummagene, which extracts columns of genes from supplementary tables. Genes are given as human symbols even where the study used another organism, and not in the table's order.

Column: cin-suppl.1-2015-023.nxml--GENE
Caption: effect sizes from the network-adjusted model, the top 50 cancer genes are displayed in **Table 2**  Top 50 cancer genes (for ccRCC) we identified within the dataset of 415 genes that are also found in COSMIC, ranked by the network-adjusted model: effects on survival time, from network-adjusted model and unadjusted model; relative increase in effect size resulting from the network-adjusted model compared to that from the unadjusted model; parent genes; and children genes. The red and green texts in the third and fourth columns indicate negative and positive effects, respectivelyETV5CREB3L1GMPSRBM15SEPT6TTLARID1AERCC5TFGFLT3SLC34A2FAM46CPER1DDB2NACAMLLT10HMGA1TCF12RUNX1CANT1RELZNF331JAZF1ASPSCR1PLAG1NOTCH1TAL2ERCC2SMARCA4DNMT3AHOXA11GNASCHEK2HLFGNAQETV6SETKIF5BTRRAPCDKN2CVHLRPL22CHN1STAT3CDK4CD274KTN1CYLDBRD3TRIM33
Genes (50): CREB3L1, TRRAP, RUNX1, CHEK2, GMPS, ETV6, TTL, SEPTIN6, ZNF331, MLLT10, PER1, RPL22, ASPSCR1, SLC34A2, VHL, CDK4, ETV5, STAT3, ERCC2, JAZF1, RBM15, CHN1, TCF12, CANT1, HLF, CDKN2C, ERCC5, ARID1A, SMARCA4, GNAQ, REL, GNAS, HMGA1, CD274, FLT3, KIF5B, TAL2, TFG, TENT5C, PLAG1, NOTCH1, DDB2, SET, NACA, CYLD, KTN1, TRIM33, DNMT3A, HOXA11, BRD3
